Paper: PMC11098841
Gene lists read by software from the paper's tables and supplementary files (Rummagene). Names were converted to human gene symbols, whatever the organism studied; row order is not kept.

Column: mmc1.docx-0-id
Genes (158): ABCC3 ABCC8 ACTL6B ADAM12 ANXA1 ANXA2 ARHGDIG C1R CA3 CABP1 CACNG2 CALY CBLN1 CCK CD163 CD44 CHGA CHGB CHI3L1 CHI3L2 CHRM1 CKMT1A CKMT1B CLEC5A COL1A1 COL1A2 COL3A1 COL4A1 COL4A2 COL5A1 COL5A2 COL6A2 COL6A3 COL8A1 CP CPLX1 CPLX2 CRLF1 CRTAC1 CXCL10 EMP1 EMP3 EN1 ENHO ESM1 F13A1 FCGBP FCGR2B FCGR2C FCGR3A FMOD FN1 GABRB3 GABRD GABRG1 GABRG2 GBP1 GDAP1L1 GDF15 GPNMB GPR17 GPX8 GRIN1 HLA-DQA1 HLA-DRA HOXA10 HOXA4 HOXA5 HOXA7 HOXB3 HOXC10 HOXD10 HOXD11 HRH3 IBSP IFI30 IGF2BP3 IGFBP2 IGFBP3 IL13RA2 INA JPH3 KCNIP2 KCNJ11 KLRC2 LIF LTF LYZ MCUB MMP14 MMP9 MS4A6A MSN MSR1 MYT1L NNMT PACSIN1 PDPN PLA2G2A PLAT PLAU PLPPR3 POSTN PPP1R1A PRLHR PTX3 RASL10A RUNDC3A S100A4 S100A9 SAA1 SCG3 SCN3B SCRT1 SERPINA3 SERPINA5 SERPINE1 SERPINH1 SFRP2 SH3GL2 SHD SHOX2 SLC11A1 SLC1A6 SLC22A6 SMOC1 SNAP25 SNAP91 SNCB SNCG SOCS3 SPOCD1 SPP1 SRPX2 SST ST8SIA3 STEAP3 SVOP SYCE1 SYN1 TAGLN2 TGFBI TIMP1 TMT1B TNC TNFRSF12A TNNT1 TNR TREM1 TRIM67 TTC9B TUBA1C USH1C VEGFA VIM VIPR2 VSTM2A ZDHHC22
